Gene lists read by software from the paper's tables and supplementary files (Rummagene). Names were converted to human gene symbols, whatever the organism studied; row order is not kept.

Genes (7): AURKA, MAPK8, MAP3K8, PIM1, AKT1, CDK8, AURKB
Column: 13148_2020_Article_941.nxml--Kinase
Caption: Deposition of H3S**1**  H3S10 kinases and their H3S10ph-related function in oncogenesisAURKAAURKBIKKαJNKAKT1MAP3K8CDK8MSK1/2PIM1

Paper: PMC7556946
